Paper: PMC12132226 (part 3 of 10)
Gene lists read by software from the paper's tables and supplementary files (Rummagene). Names were converted to human gene symbols, whatever the organism studied; row order is not kept.

Column: media-1.xlsx-Cl_1_3-symbol
Genes (1814): A2ML1, AAMDC, AARS1, ABCA1, ABCB4, ABCC1, ABCC2, ABCE1, ABCG2, ABHD18, ACAA2, ACAD9, ACADL, ACADVL, ACAT1, ACE, ACSL3, ACSL4, ACSS2, ACSS3, ACTB, ACTG1, ACTN1, ACTN2, ACTR10, ACTR2, ACTR3, ADA, ADAM10, ADAM23, ADARB2, ADD1, ADH5, ADSL, AFDN, AFG1L, AFG3L2, AGAP1, AGAP3, AGBL2, AGO1, AGO2, AGO3, AGPAT5, AHCY, AHCYL2, AHI1, AK1, AK2, AK5, AK7, AK9, AKAP17A, ALDH2, ALDH3B1, ALDH6A1, ALG1, ALG2, ALKBH3, AMD1, ANAPC4, ANK2, ANK3, ANKAR, ANKEF1, ANKRD17, ANKRD28, ANKRD44, ANKUB1, AP1G1, AP1M1, AP1S2, AP2A2, AP2M1, AP3B2, AP3D1, APAF1, APBA1, APEH, API5, APMAP, APP, AQP4, AQR, ARCN1, ARF1, ARF5, ARFGAP2, ARFGEF2, ARHGAP15, ARHGAP21, ARHGAP8, ARHGDIA, ARIH2, ARL16, ARL8B, ARPC5L, ARPP19, ARRB2, ASF1B, ASH1L, ASIC5, ASL, ASNSD1, ASPSCR1, ATAD3B, ATG3, ATIC, ATP10A, ATP10B, ATP1A1, ATP2B3, ATP5F1A, ATP5F1B, ATP5MC2, ATP5MG, ATP5PO, ATP6V0B, ATP6V0C, ATP6V1B2, ATP6V1C1, ATP6V1D, ATP6V1E1, ATP6V1G2, ATP8A1, ATP9B, ATRAID, B9D1, BAK1, BANF1, BAP1, BAZ1B, BBOF1, BBS1, BBS2, BBS5, BBS7, BCHE, BCL2L1, BCL7A, BEST2, BIRC6, BKGD, BMS1, BPTF, BRAP, BRD3, BRD7, BRF1, BSDC1, BTBD10, BTF3, BTRC, BUD31, C10orf53, C1GALT1, C1QTNF3, C1orf50, CA13, CACNA1H, CACNA2D2, CACNA2D3, CACNB1, CACTIN, CACYBP, CADPS, CALM2, CALR, CALU, CAMK2D, CAMSAP1, CAMSAP2, CANX, CAP1, CAPN3, CAPN9, CAPRIN1, CAPSL, CAPZA2, CASK, CASP7, CASZ1, CATIP, CAV1, CAV3, CBFB, CBL, CBR1, CBX1, CBX3, CC2D1A, CC2D2A, CCAR1, CCDC13, CCDC146, CCDC157, CCDC170, CCDC180, CCDC191, CCDC28B, CCDC33, CCDC39, CCDC40, CCDC57, CCDC61, CCDC63, CCDC66, CCDC77, CCDC81, CCDC88A, CCDC93, CCNG2, CCNK, CCNL1, CCNQ, CCNT2, CCNY, CCT2, CCT4, CCT5, CCT6A, CCT7, CD151, CD63, CD9, CDC37, CDC42, CDC42BPA, CDC50A, CDC5L, CDIP1, CDK11B, CDK12, CDK18, CDKL1, CDV3, CELF2, CELF5, CELSR1, CEP104, CEP131, CEP135, CEP162, CEP290, CEP43, CEP78, CEP83, CEP89, CEP95, CERS2, CERT1, CETN1, CETN3, CFAP100, CFAP107, CFAP157, CFAP161, CFAP184, CFAP206, CFAP210, CFAP251, CFAP276, CFAP298, CFAP43, CFAP44, CFAP45, CFAP52, CFAP53, CFAP54, CFAP57, CFAP58, CFAP61, CFAP65, CFAP69, CFAP70, CFAP77, CFAP91, CFL1, CHAC1, CHAT, CHD2, CHD4, CHD6, CHD9, CHERP, CHMP1B, CHMP2A, CHMP3, CHMP4A, CHMP5, CHORDC1, CHRNA4, CIMAP1A, CIMAP2, CIMIP1, CISD2, CKAP5, CLASRP, CLCA1, CLCA4, CLIC4, CLINT1, CLIP1, CLK2, CLK4, CLPTM1, CLPX, CLSTN1, CLSTN2, CLTA, CLTC, CLUH, CMPK1, CNBP, CNNM2, CNOT1, CNOT4, CNOT6, CNOT7, CNP, CNTN2, CNTNAP2, CNTRL, COA6, COASY, COG5, COL11A1, COL11A2, COL24A1, COL4A1, COL5A2, COPA, COPB1, COPB2, COPG2, COPS2, COPS3, COPS6, COPS7B, COPZ1, COQ2, COQ5, CORO1C, COTL1, COX11, COX4I2, COX5A, CPAP, CPE, CPNE2, CPNE5, CPNE9, CPOX, CPPED1, CPSF3, CREB3L1, CREBBP, CRKL, CROCC, CRYL1, CS, CSDE1, CSK, CSNK1A1, CSNK1D, CSNK2A1, CSNK2B, CTNNB1, CTNNBL1, CTPS1, CTR9, CTSD, CTTN, CUL1, CUX1, CWC15, CXorf58, CYB561, CYB5A, CYB5R4, CYC1, CYCS, CYFIP2, CYLD, DAB2IP, DAD1, DAGLB, DAPK1, DAXX, DAZAP1, DBI, DBNL, DCC, DCDC2, DCP1A, DCTN1, DCUN1D1, DDOST, DDX1, DDX17, DDX21, DDX23, DDX39B, DDX3X, DDX4, DDX46, DDX5, DDX6, DENND5B, DESI2, DGKB, DGKQ, DHRS12, DHX38, DHX58, DHX8, DHX9, DICER1, DIP2A, DIP2C, DLAT, DLD, DLEC1, DLG2, DMD, DMXL1, DNA2, DNAAF10, DNAAF3, DNAAF4, DNAH1, DNAH10, DNAH3, DNAH5, DNAH6, DNAH7, DNAH9, DNAI1, DNAI2, DNAJA1, DNAJA3, DNAJA4, DNAJC1, DNAJC11, DNAJC2, DNAJC25, DNAJC3, DNAJC7, DNAJC8, DNAL4, DNALI1, DNLZ, DNM1, DNM3, DOC2B, DOCK1, DOCK9, DOHH, DOT1L, DPP3, DPP6, DPYSL2, DPYSL3, DPYSL5, DRC1, DRC10, DRC11, DRC2, DRC4, DRC7, DSCAM, DST, DTNA, DTYMK, DUS2, DUSP10, DUSP15, DVL2, DYM, DYNC1H1, DYNC1I1, DYNC2H1, DYNC2I1, DYNLL1, DYNLRB2, DYNLT1, DYNLT2B, DYNLT4, DYNLT5, DYRK1A, DYSF, DZANK1, E2F4, EBF3, ECE2, EDC4, EDF1, EEF1A1, EEF1B2, EEF1G, EEF2K, EFCAB5, EFHC1, EGFLAM, EGR1, EHD4, EIF1AX, EIF1B, EIF2S3, EIF3A, EIF3B, EIF3C, EIF3D, EIF3E, EIF3F, EIF3H, EIF3I, EIF3K, EIF3M, EIF4A3, EIF4E1B, EIF4G1, EIF4G2, EIF4G3, EIF4H, EIF5, EIF5A, EIF5AL1, EIF5B, ELAPOR2, ELMO2, ELOC, ELOVL3, EMC1, EMC10, EMC2, EMC3, EML1, EML6, ENKD1, ENO1, ENPP4, ENPP6, ENTPD1, ENY2, EP300, EPB41, EPB41L2, EPB41L3, EPC1, EPN2, EPRS1, EPS15L1, EPS8L1, ERBB4, ERC1, ERCC4, ERH, ERLIN2, ESD, ETF1, ETFB, EWSR1, EXD2, EXO1, EXOC1, EXOC3, EXOSC7, EXT1, FABP3, FABP7, FAF1, FAF2, FAM120B, FAM135A, FAM13A, FAM221A, FAM227B, FAM32A, FANK1, FARS2, FAT1, FAU, FBF1, FBN2, FBXL2, FBXO10, FBXW10, FBXW11, FCHSD2, FERMT2, FGFR1OP2, FGFR2, FGFR4, FHIP1A, FKBP15, FKBP1B, FKBP2, FKBP4, FKBP8, FLACC1, FLCN, FLOT1, FLOT2, FMNL2, FNDC3A, FOXJ2, FRMD5, FRYL, FSCN1, FSIP1, FTCD, FTH1, FTSJ3, FUT8, FXR2, FYN, FZD4, GABARAP, GABRB3, GALT, GANAB, GAPDH, GAR1, GART, GATM, GCC1, GCC2, GCLM, GCN1, GDI1, GFM1, GFPT2, GGT1, GHITM, GK, GLG1, GLIPR1, GLIPR1L1, GLIPR2, GLIS3, GLRA2, GLRA3, GLUD1, GLUL, GMFB, GNA13, GNAL, GNAO1, GNAQ, GNAS, GNB4, GNG12, GNG7, GOLGA1, GOT1, GOT2, GPATCH1, GPATCH3, GPATCH4, GPC4, GPC6, GPCPD1, GPD1, GPI, GPR107, GPT2, GPX4, GRAMD1A, GRAMD1B, GRIA1, GRIK2, GRIK3, GRIN1, GRIN3A, GRK6, GRPEL1, GSK3B, GSR, GSTM4, GTF2A2, GTF2B, GTF3C5, GTPBP1, GTPBP4, GYG2, H2AC1, H2AC20, H3-3A, H4C1, HADHA, HCN1, HDAC2, HDLBP, HEATR4, HEATR5B, HECTD1, HELZ, HELZ2, HERC2, HERPUD1, HEXB, HIP1, HK2, HM13, HMCN1, HMG20A, HMGB1, HMGB2, HNRNPA2B1, HNRNPD, HNRNPDL, HNRNPF, HNRNPL, HNRNPUL1, HPCAL1, HPGDS, HS6ST1, HSBP1, HSD17B10, HSF1, HSP90AA1, HSP90B1, HSPA4L, HSPA5, HSPA8, HSPA9, HSPD1, HSPE1, HSPG2, HTATIP2, HTR1A, HTT, HUWE1, HYDIN, HYPK, IDH2, IFT140, IFT172, IFT20, IFT57, IFT74, IFT81, IGFALS, IKBKE, ILK, ILKAP, IMPA2, IMPDH1, INO80, INPP5A, INPP5F, INSR, INTS6L, IPMK, IPO5, IPO7, IQCH, IQUB, ISCU, ITGA5, ITGB1, ITSN1, IVNS1ABP, IWS1, JADE1, KARS1, KAT5, KATNB1, KCNAB2, KCNH5, KCNH7, KCNMA1, KDELR2, KDM1A, KDM1B, KDM2B, KDM3A, KDM5D, KDM6A, KHDRBS2, KHNYN, KHSRP, KIAA0513, KIF15, KIF17, KIF19, KIF1A, KIF1B, KIF26A, KIF27, KIF2A, KIF3A, KIF3B, KIF5B, KIFAP3, KLC2, KLHDC9, KLKB1, KMT2C, KMT5A, KPNA4, KRR1, KRTCAP2, L2HGDH, LAMA1, LARP1, LARP1B, LARS1, LASP1, LBR, LCMT2, LEMD3, LENG8, LEPROT, LETM1, LHFPL6, LIMS1, LIN54, LIN7B, LIN9, LMF2, LMNA, LONP1, LOXHD1, LRBA, LRGUK, LRIG2, LRP2BP, LRP4, LRRC27, LRRC45, LRRC47, LRRC4B, LRRC56, LRRC59, LRRCC1, LRRFIP2, LRWD1, LSM1, LSM14A, LTA4H, LTN1, LUC7L, LUC7L3, LYPLA1, LZIC, LZTFL1, MACF1, MACO1, MADD, MAEA, MAGOHB, MAN1B1, MAN2A1, MAN2C1, MANF, MAP3K11, MAP3K2, MAP3K3, MAP3K4, MAP3K5, MAP3K7, MAP4K5, MAPK1, MAPK10, MAPK11, MAPK8IP3, MAPKBP1, MAPRE1, MARCHF5, MARK2, MARK3, MAT2A, MBLAC1, MCAT, MCM5, MCM6, MDH1, MDH2, MDN1, ME1, MED14, MEIG1, MEIS2, METAP2, METTL14, METTL17, METTL25, MFAP1, MFN1, MFN2, MFSD6, MGAT1, MGST3, MIB1, MICOS10, MIEN1, MIF, MIIP, MIMS1, MKS1, MLH1, MLX, MNAT1, MNS1, MORC2, MORF4L1, MORN1, MORN3, MORN5, MOV10L1, MPDZ, MPP2, MPPED1, MRAS, MRC1, MRC2, MRM1, MROH1, MRPL12, MRPL46, MRPS16, MRPS25, MRPS35, MRPS5, MRPS9, MSH4, MSI1, MSI2, MSN, MT-CO1, MT-CO2, MT-ND2, MT-ND4, MT-ND5, MTA3, MTHFD1, MTRFR, MTSS2, MVP, MXI1, MYCBP, MYCBP2, MYEF2, MYG1, MYH11, MYL1, MYL12B, MYL6B, MYL9, MYO15A, MYO1E, MYO6, MYO7A, MYOF, NAA15, NAA20, NAA40, NACA, NALCN, NAP1L1, NAPEPLD, NARS1, NAV2, NCAM1, NCAPD2, NCAPH, NCKAP1, NCLN, NCOA5, NCOR1, NCSTN, NDRG1, NDUFA12, NDUFA13, NDUFA8, NDUFA9, NDUFAF3, NDUFB5, NDUFB8, NDUFB9, NDUFS1, NDUFS4, NDUFS5, NDUFV1, NEDD8, NEK1, NEK7, NEK8, NELFB, NELL2, NEMF, NEO1, NF1, NFAT5, NFIX, NFX1, NICN1, NIPBL, NIPSNAP1, NISCH, NKX2-4, NME1, NME2, NME8, NNT, NOMO2, NOP10, NOP56, NOSTRIN, NOTCH2, NPEPPS, NPHP1, NPHP4, NPR1, NR6A1, NRBP2, NRXN1, NSA2, NSD1, NSF, NT5C2, NTMT1, NUB1, NUBP2, NUCB1, NUCLEOLIN, NUDC, NUDCD1, NUDCD3, NUDT18, NUDT9, NUP205, NUP210, NUP50, NVL, ODAD2, ODAD3, ODAD4, ODC1, OGDHL, OGT, OLA1, OMA1, ONECUT1, OPLAH, OSBP2, OSBPL2, OSBPL9, OTOF, OXA1L, OXCT1, OXR1, P2RX4, P4HB, PA2G4, PABPC4, PACRG, PAFAH1B1, PAK1, PAK3, PAM, PAN3, PAPSS2, PARP2, PARP3, PARVB, PBRM1, PBX3, PC, PCCA, PCCB, PCDH1, PCDH11X, PCDH11Y, PCDH9, PCDHB10, PCK1, PCK2, PCNX1, PCSK1, PCSK2, PDCD11, PDCD4, PDE2A, PDE4D, PDIA3, PDIA5, PDS5B, PDXDC1, PELI2, PELO, PFDN2, PFDN4, PFDN6, PGBD3, PGD, PGK1, PGLYRP2, PGM1, PGRMC2, PHACTR4, PHB1, PHF7, PHKB, PHTF2, PI16, PI4KA, PIBF1, PICK1, PIGP, PIGT, PIH1D2, PIK3C3, PIM1, PIP4K2B, PITPNA, PITPNB, PIWIL1, PKD1L2, PKD2, PKD2L1, PKM, PKN2, PLAC8L1, PLCB4, PLCE1, PLEKHM3, PLK1, PNKP, PNN, PNPLA7, POGK, POLA1, POLG, POLH, POLR2A, POLR2B, POLR2K, POLRMT, POR, POU4F3, PPEF1, PPFIA1, PPFIA2, PPFIBP1, PPIB, PPIG, PPIL6, PPM1A, PPME1, PPP1CA, PPP1R12B, PPP1R16B, PPP2CA, PPP2R1A, PPP2R2A, PPP3CA, PPP3R1, PPP4R3A, PRDX2, PRDX3, PRDX5, PRELID3B, PRKACA, PRKAR1B, PRKAR2A, PRKCA, PRKCI, PRKCSH, PRKDC, PRMT1, PRMT8, PROX1, PRP4K, PRPF19, PRPF38A, PRPF38B, PRPF6, PRPF8, PRSS12, PRXL2B, PSD3, PSENEN, PSMA4, PSMB1, PSMB4, PSMB7, PSMC3, PSMC4, PSMC5, PSMD1, PSMD10, PSMD12, PSMD13, PSMD14, PSMD3, PSMD4, PTBP1, PTK7, PTPN11, PTPN23, PTPN4, PTPRJ, PTPRN2, PTRH2, PTS, PURA, PYGM, QDPR, QPCT, QPRT, RAB11A, RAB11FIP3, RAB1A, RAB27B, RAB28, RAB2A, RAB39B, RAB3C, RAB6A, RAB7A, RAB8A, RABGAP1L, RABGGTA, RAC1, RAC2, RACK1, RAD23A, RAD50, RAD54L2, RAF1, RALA, RALGAPA1, RAN, RANBP10, RAP1B, RAPGEF4, RARS1, RASGRF1, RASGRP3, RASSF8, RBBP5, RBBP6, RBBP7, RBCK1, RBM10, RBM18, RBM22, RBM25, RBM39, RBM4, RBM8A, RBPMS, RBSN, RBX1, RCC1, RCN1, RCN2, RECQL, RECQL5, REEP5, REV1, REV3L, RFC5, RGS5, RGS7, RHOA, RIBC2, RIC1, RIGI, RIIAD1, RILPL1, RIMS2, RIPOR2, RMDN1, RMND1, RNASEH1, RNF123, RNF185, RNF217, RNF31, RNF40, ROPN1L, RP2, RPGRIP1L, RPL11, RPL12, RPL13, RPL13A, RPL17, RPL18, RPL18A, RPL19, RPL21, RPL22, RPL23, RPL23A, RPL24, RPL26, RPL27, RPL27A, RPL28, RPL29, RPL3, RPL30, RPL31, RPL32, RPL35A, RPL36, RPL36A, RPL37A, RPL38, RPL39, RPL5, RPL6, RPL7, RPL7A, RPL8, RPL9, RPLP0, RPLP1, RPLP2, RPN1, RPN2, RPS10, RPS11, RPS12, RPS13, RPS14, RPS15, RPS15A, RPS16, RPS17, RPS19, RPS2, RPS20, RPS21, RPS23, RPS25, RPS28, RPS3, RPS3A, RPS4Y1, RPS5, RPS6KB2, RPS7, RPS8, RPS9, RPSA, RRM1, RRS1, RSBN1L, RSPH1, RSPH14, RSPH3, RSPH4A, RSPH6A, RSPH9, RSRC2, RTF1, RTN1, RTRAF, RUNDC1, RUSF1, RUVBL1, RUVBL2, RYK, RYR2, SAMHD1, SAP18, SAR1A, SARAF, SARNP, SART1, SART3, SAXO1, SAXO2, SBF2, SCAMP1, SCAP, SCAPER, SCGN, SCLT1, SCN2A, SCO1, SDAD1, SDCBP, SDF4, SDHA, SDHB, SDHC, SDHD, SDSL, SEC11C, SEC13, SEC24A, SEC24C, SEC31A, SEC61B, SEC61G, SECISBP2L, SEL1L, SEL1L3, SELENOF, SELENOM, SELENOT, SELENOW, SEPHS1, SEPTIN11, SEPTIN4, SEPTIN7, SERP2, SET, SETD2, SETMAR, SF1, SF3A1, SF3A2, SF3A3, SF3B1, SF3B2, SF3B3, SF3B5, SF3B6, SFSWAP, SGSM1, SGTB, SHANK3, SIDT1, SIK2, SIN3A, SIX6, SKI, SKP1, SLC12A5, SLC12A9, SLC15A2, SLC16A12, SLC24A2, SLC25A11, SLC25A12, SLC25A24, SLC25A30, SLC2A13, SLC2A3, SLC30A2, SLC30A6, SLC30A9, SLC35E1, SLC38A11, SLC39A13, SLC39A7, SLC40A1, SLC46A3, SLC4A10, SLC60A1, SLC6A5, SLC9B2, SLMAP, SLU7, SMAD3, SMAD4, SMAD9, SMARCA1, SMARCA4, SMARCA5, SMARCB1, SMARCC2, SMARCD1, SMC1A, SMC3, SMC4, SMG6, SMU1, SMYD1, SNAP25, SND1, SNRNP200, SNRNP70, SNRPB, SNRPC, SNRPD2, SNRPD3, SNRPF, SNTB1, SNW1, SNX2, SNX25, SNX27, SNX32, SOAT1, SOCS7, SOD2, SORT1, SOX2, SPAG1, SPAG17, SPAG8, SPAST, SPATA6, SPCS1, SPCS2, SPCS3, SPDEF, SPEF2, SPEN, SPG7, SPINT3, SPMIP5, SPON1, SPRED2, SPTAN1, SPTBN1, SPTLC1, SRCAP, SRGAP1, SRGAP3, SRP68, SRP72, SRPK3, SRPRA, SRPRB, SRRT, SRSF1, SRSF10, SRSF4, SRSF6, SSNA1, SSR1, SSR2, SSR3, SSRP1, ST13, STAM2, STIM1, STIP1, STK10, STK3, STK36, STK38L, STK39, STK4, STOM, STOML1, STOML3, STPG4, STRIP1, STRN, STT3A, STUM, STX5, STXBP1, STXBP2, STXBP5, SUCLA2, SUGP1, SUGT1, SUPT16H, SUPT5H, SUPT6H, SUZ12, SYAP1, SYK, SYMPK, SYN2, SYNGR2, SYP, SYT1, SYT11, SYT14, TAF1, TAGLN3, TAOK1, TAOK2, TARDBP, TBC1D13, TBC1D30, TBC1D31, TBCA, TBX2, TCHP, TCP1, TDRKH, TECR, TEKT1, TEKT2, TEKT3, TEKT4, TENM2, TENT4A, TENT5C, TENT5D, TEP1, TEX2, TEX9, TH, THOC1, THOC2, TIA1, TIGD1, TIGD6, TIMCC, TIPE1, TKT, TLE3, TLE4, TLN1, TM2D1, TM9SF4, TMBIM1, TMED10, TMED2, TMED4, TMED7, TMEM107, TMEM129, TMEM14C, TMEM184C, TMEM222, TMEM242, TMEM258, TMEM33, TMEM50B, TMEM67, TMPRSS2, TMPRSS9, TNIK, TNKS, TNPO1, TOB2, TOGARAM1, TOMM20, TOMM40, TOMM70, TOP1, TOP2A, TP63, TPD52L2, TPGS1, TPI1, TPM1, TPM3, TPR, TPRG1, TPT1, TRA2A, TRA2B, TRAF2, TRAF3, TRAF4, TRAF5, TRAF6, TRAM1, TRAP1, TRAPPC10, TRAPPC11, TRHDE, TRIM9, TRIO, TRIP11, TRIP12, TRMT1L, TRPA1, TRPC6, TRPM2, TRPM3, TRPM7, TRPT1, TSFM, TSGA10, TSNAXIP1, TSPAN11, TSPAN17, TSPAN9, TSPOAP1, TSTD1, TTBK1, TTC21B, TTC38, TTLL7, TTLL9, TTN, TUBA1A, TUBA1C, TUBB4B, TUFM, TUSC3, TUT7, TWF1, TXLNA, TXN, TXNDC11, TXNDC9, TXNRD1, TXNRD2, U2AF1, U2AF2, U2SURP, UBA1, UBA52, UBAC1, UBB, UBE2B, UBE2D2, UBE2G1, UBE2G2, UBE2I, UBE2L3, UBE2M, UBE2N, UBE2V1, UBE2Z, UBL5, UBR3, UBR4, UBR5, UBXN4, UCHL3, UCHL5, UFC1, UFL1, UNC13B, UNC50, UNC5B, UNC80, UNG, UPF3B, UQCC1, UQCRC1, UQCRFS1, UQCRQ, USP14, USP2, USP5, USP6NL, USP7, UTP14A, VAMP1, VAPA, VBP1, VCL, VCP, VDAC1, VDAC2, VMP1, VPS13C, VPS28, VPS29, VPS35, VPS45, VPS4A, VPS52, VWA3A, VWA3B, VWA5A, WAPL, WASL, WDFY3, WDR35, WDR46, WDR47, WDR49, WDR70, WDR81, WDR83OS, WDR86, WLS, WNK1, WSB1, WWOX, XBP1, XIRP2, XPA, XRCC5, XRN1, XRN2, YBX2, YBX3, YIF1B, YIPF3, YME1L1, YPEL5, YTHDC1, YTHDF2, YWHAE, YWHAZ, ZBBX, ZBED1, ZBED8, ZC2HC1A, ZC3H12C, ZCWPW1, ZDHHC2, ZDHHC3, ZFAND5, ZFR, ZGPAT, ZMPSTE24, ZMYM2, ZMYND11, ZNF207, ZNF226, ZNF333, ZNF346, ZNF878, ZNFX1, ZNG1B, ZNRD2, ZRANB1, ZRANB2, ZRSR2, ZSWIM8

Column: media-1.xlsx-Cl_1_4-symbol
Genes (1805): A2ML1, AARS1, ABCA1, ABCB4, ABCC1, ABCC2, ABCE1, ABCG2, ABHD18, ACAA2, ACAD9, ACADL, ACADS, ACADVL, ACAT1, ACBD3, ACE, ACLY, ACSL3, ACSL4, ACSS2, ACSS3, ACTB, ACTG1, ACTN1, ACTN2, ACTR10, ACTR2, ACTR3, ADA, ADAM10, ADAM23, ADAMTSL3, ADAR, ADARB2, ADCY9, ADD1, ADGRL3, ADH5, ADRB2, ADSL, AFDN, AFG1L, AFG3L2, AGAP1, AGAP3, AGBL2, AGO1, AGO2, AGO3, AGPAT4, AHCY, AHCYL2, AHI1, AK1, AK2, AK5, AK7, AK9, AKAP17A, ALDH2, ALDH3B1, ALDH6A1, ALG1, ALKBH3, AMD1, AMPD2, ANAPC4, ANK2, ANK3, ANKMY2, ANKRD17, ANKRD44, AP1M1, AP1S2, AP2A2, AP2M1, AP3B2, AP3D1, APAF1, APBA1, APEH, API5, APMAP, APP, AQP4, AQR, ARCN1, ARF1, ARF5, ARF6, ARFGAP2, ARFGEF2, ARHGAP15, ARHGAP21, ARHGAP8, ARHGDIA, ARIH2, ARL16, ARL8B, ARPC2, ARPC5L, ARPP19, ASF1B, ASH1L, ASL, ASNSD1, ASPSCR1, ATAD3B, ATG3, ATIC, ATP10A, ATP10B, ATP1A1, ATP2B3, ATP5F1A, ATP5F1B, ATP5MC2, ATP5MG, ATP5PO, ATP6V0B, ATP6V0C, ATP6V1B2, ATP6V1D, ATP6V1E1, ATP6V1G2, ATP8A1, ATP9B, B9D2, BAK1, BANF1, BAP1, BAZ1B, BBOF1, BBS1, BBS2, BBS5, BBS7, BCAT1, BCHE, BCL2L1, BCL7A, BEST2, BIRC6, BKGD, BMS1, BPTF, BRAP, BRD3, BRD7, BRF1, BRSK2, BSDC1, BTBD10, BTF3, BTRC, BUD31, C10orf53, C1QTNF3, C1orf50, C2CD3, C2orf81, CA13, CACNA1H, CACNA2D2, CACNA2D3, CACNB1, CACTIN, CACYBP, CADPS, CALM2, CALR, CALU, CAMK2D, CAMSAP2, CANX, CAP1, CAPN3, CAPN9, CAPRIN1, CAPSL, CAPZA2, CASK, CASP7, CASP8, CASZ1, CATIP, CAV1, CAV3, CBFB, CBL, CBR1, CBX1, CBX3, CC2D1A, CC2D2A, CCAR1, CCDC112, CCDC146, CCDC148, CCDC157, CCDC170, CCDC180, CCDC191, CCDC33, CCDC39, CCDC40, CCDC57, CCDC63, CCDC81, CCDC83, CCDC88A, CCDC93, CCNG2, CCNK, CCNL1, CCNQ, CCNT2, CCNY, CCT2, CCT4, CCT5, CCT6A, CCT7, CD151, CD63, CD9, CDC37, CDC42, CDC42BPA, CDC50A, CDC5L, CDIP1, CDK11B, CDK12, CDK18, CDK5R1, CDKL1, CDV3, CELF2, CELF5, CELSR1, CEP104, CEP112, CEP120, CEP131, CEP135, CEP162, CEP290, CEP43, CEP78, CEP83, CEP89, CEP95, CERS2, CETN1, CETN2, CFAP100, CFAP107, CFAP126, CFAP157, CFAP161, CFAP20, CFAP206, CFAP210, CFAP251, CFAP276, CFAP298, CFAP43, CFAP44, CFAP45, CFAP52, CFAP53, CFAP54, CFAP57, CFAP58, CFAP61, CFAP65, CFAP69, CFAP70, CFAP77, CFAP91, CFL1, CHAC1, CHAT, CHD2, CHD4, CHD6, CHD9, CHERP, CHL1, CHMP2A, CHMP3, CHMP4A, CHMP5, CHMP6, CHORDC1, CHRNA4, CIMAP1A, CIMAP2, CIMIP1, CISD2, CKAP5, CLASRP, CLCA1, CLCA4, CLIC4, CLINT1, CLIP1, CLK2, CLK4, CLPTM1, CLPX, CLSTN1, CLSTN2, CLTA, CLTC, CLUH, CLXN, CMC1, CNBP, CNGA3, CNNM2, CNOT1, CNOT4, CNOT6, CNOT7, CNTN2, CNTNAP2, CNTRL, COA6, COASY, COG5, COL11A1, COL11A2, COL24A1, COL4A1, COL5A2, COPA, COPB1, COPB2, COPS2, COPS3, COPS6, COPS7B, COPZ1, COQ2, COQ5, CORO1C, COTL1, COX4I2, COX5A, CPE, CPEB3, CPED1, CPNE5, CPNE9, CPOX, CPPED1, CPSF3, CREB3L1, CREBBP, CRKL, CROCC, CRYL1, CS, CSDE1, CSK, CSNK1A1, CSNK2A1, CSNK2B, CTNNB1, CTNNBL1, CTPS1, CTR9, CTSD, CTTN, CUL1, CUL3, CUX1, CUZD1, CWC15, CXorf58, CYB561, CYB5A, CYB5R4, CYC1, CYCS, CYFIP2, CYLD, CYTH1, DAB2IP, DAD1, DAGLB, DAPK1, DAXX, DAZAP1, DBI, DBNL, DCC, DCDC2, DCP1A, DCTN1, DDOST, DDX1, DDX17, DDX21, DDX23, DDX39B, DDX3X, DDX4, DDX42, DDX46, DDX5, DDX6, DENND5B, DESI2, DGKB, DGKQ, DHX38, DHX58, DHX8, DHX9, DICER1, DIP2A, DIP2C, DLAT, DLD, DLEC1, DLG2, DMD, DMXL1, DNA2, DNAAF1, DNAAF3, DNAAF4, DNAH1, DNAH10, DNAH2, DNAH3, DNAH5, DNAH6, DNAH7, DNAH9, DNAI1, DNAI3, DNAJA1, DNAJA3, DNAJA4, DNAJB13, DNAJC1, DNAJC11, DNAJC2, DNAJC25, DNAJC3, DNAJC7, DNAJC8, DNAL1, DNAL4, DNALI1, DNLZ, DNM1, DNM3, DOC2B, DOCK1, DOCK9, DOHH, DOT1L, DPP3, DPP6, DPYSL2, DPYSL3, DPYSL5, DRC1, DRC10, DRC11, DRC2, DRC4, DRC7, DRC9, DSCAM, DST, DTNA, DTYMK, DUS2, DUSP10, DUSP14, DUSP6, DVL2, DYM, DYNC1H1, DYNC1I1, DYNC2H1, DYNC2I1, DYNLL1, DYNLRB2, DYNLT1, DYNLT2B, DYNLT4, DYRK1A, DYRK1B, DYSF, DZANK1, E2F4, ECE2, ECT2L, EDC4, EDF1, EEF1A1, EEF1B2, EEF1G, EFCAB11, EFCAB5, EFCAB6, EFHC1, EFHC2, EGFLAM, EGR1, EHD4, EIF1AX, EIF1B, EIF2S3, EIF3A, EIF3B, EIF3C, EIF3D, EIF3E, EIF3F, EIF3H, EIF3I, EIF3K, EIF3M, EIF4A3, EIF4E1B, EIF4G1, EIF4G2, EIF4G3, EIF4H, EIF5, EIF5A, EIF5AL1, EIF5B, ELAPOR2, ELMO2, ELMOD3, ELOVL3, EMC1, EMC10, EMC3, EML1, EML2, ENKUR, ENO1, ENPP4, ENPP6, ENY2, EPB41, EPB41L2, EPB41L3, EPC1, EPN2, EPRS1, EPS15L1, ERBB4, ERC1, ERCC4, ERH, ERICH6, ERLIN2, ESD, ETF1, ETFB, EWSR1, EXD2, EXO1, EXOC1, EXOC3, EXOC5, EXOSC7, FABP3, FABP7, FAF1, FAF2, FAM120B, FAM135A, FAM221A, FAM227B, FAM32A, FANK1, FARS2, FAT1, FAU, FBF1, FBN2, FBXL16, FBXW11, FERMT2, FGFR1OP2, FGFR4, FHAD1, FHIP1A, FKBP15, FKBP1B, FKBP2, FKBP4, FKBP8, FLACC1, FLCN, FLOT1, FLOT2, FMNL2, FNBP1L, FNDC3A, FOXJ2, FRMD5, FRYL, FSCN1, FSIP1, FTCD, FTH1, FTSJ3, FXR2, FYN, FZD4, GABARAP, GABRB3, GANAB, GAPDH, GAR1, GART, GAS2L1, GATM, GCC1, GCC2, GCLM, GCN1, GDI1, GFM1, GFPT2, GGT1, GHITM, GK, GLDC, GLG1, GLIPR1, GLIPR1L1, GLIPR2, GLRA2, GLRA3, GLUD1, GLUL, GNA13, GNAL, GNAO1, GNAQ, GNAS, GNB4, GNB5, GNG12, GNG7, GOT1, GOT2, GPANK1, GPATCH1, GPATCH4, GPC4, GPC6, GPCPD1, GPD1, GPI, GPR107, GPR158, GPX4, GRAMD1A, GRIA1, GRIK2, GRIK3, GRIN1, GRIN3A, GRK6, GRM5, GRPEL1, GSTM4, GTF2A2, GTF2B, GTF3C5, GTPBP1, GTPBP4, GYG2, H2AC1, H2AC20, H3-3A, H4C1, HADHA, HCN1, HDAC2, HDLBP, HEATR4, HEATR5B, HECTD1, HELZ, HELZ2, HERC2, HERPUD1, HEXB, HIP1, HK2, HM13, HMCN1, HMG20A, HMGB1, HMGB2, HNRNPA2B1, HNRNPD, HNRNPDL, HNRNPF, HNRNPL, HNRNPUL1, HOOK3, HPCAL1, HPGDS, HSBP1, HSD17B10, HSF1, HSP90AA1, HSP90B1, HSPA4L, HSPA5, HSPA8, HSPA9, HSPD1, HSPE1, HSPG2, HTR1A, HTT, HUWE1, HYDIN, HYPK, IDH2, IFT122, IFT140, IFT172, IFT20, IFT56, IFT57, IFT74, IFT80, IFT81, IGFALS, IGHMBP2, IKBKE, ILK, ILKAP, IMPA2, IMPDH1, INO80, INPP5A, INPP5F, INSR, INTS2, INTS6L, IPMK, IPO5, IPO7, IQCH, IQUB, IRF2BPL, ISCU, ITGA5, ITGB1, ITSN1, IVNS1ABP, IWS1, JADE1, JPH3, KARS1, KAT2B, KAT5, KATNIP, KCNAB2, KCNH7, KCNK3, KCNMA1, KDELR2, KDM1A, KDM1B, KDM2B, KDM3A, KDM5D, KDM6A, KHDRBS2, KHNYN, KHSRP, KIAA0513, KIF15, KIF17, KIF19, KIF1A, KIF1B, KIF26A, KIF27, KIF2A, KIF3A, KIF3B, KIF5B, KIF6, KIFAP3, KIRREL3, KLC2, KLKB1, KMT2C, KMT5A, KPNA4, KRR1, KRTCAP2, L2HGDH, LAMA1, LARP1, LARP1B, LARS1, LASP1, LBR, LCMT2, LEF1, LEMD3, LENG8, LETM1, LHFPL6, LHX2, LIMS1, LIN37, LIN54, LIN7B, LIN9, LMF2, LMNA, LONP1, LOXHD1, LRBA, LRGUK, LRP4, LRP5, LRRC45, LRRC47, LRRC4B, LRRC56, LRRC59, LRRC63, LRRC71, LRRCC1, LRRFIP2, LRWD1, LSM1, LSM14A, LTA4H, LTN1, LUC7L, LUC7L3, LYPLA1, LZIC, LZTFL1, MACF1, MACO1, MADD, MAEA, MAGOHB, MAN2A1, MAN2C1, MANF, MAP3K11, MAP3K12, MAP3K2, MAP3K3, MAP3K4, MAP3K5, MAP3K7, MAP4K5, MAPK10, MAPK11, MAPKBP1, MAPRE1, MARCHF5, MARK2, MARK3, MAT2A, MAU2, MBLAC1, MCC, MCM5, MCM6, MDH1, MDH2, MDN1, ME1, MEIG1, MEIS2, METAP2, METTL14, METTL25, MFAP1, MFN1, MFN2, MFSD6, MGAT5, MGST3, MIB1, MICOS10, MIEN1, MIF, MIIP, MIMS1, MINDY4, MKS1, MLX, MNAT1, MNS1, MORC2, MORF4L1, MORN1, MORN3, MORN5, MOV10L1, MPDZ, MPP2, MPPED1, MRAS, MRC1, MRC2, MROH1, MRPL12, MRPS16, MRPS25, MRPS35, MRPS5, MRPS9, MSH4, MSI1, MSI2, MSN, MT-CO1, MT-CO2, MT-ND2, MT-ND4, MT-ND5, MTA3, MTHFD1, MTRFR, MTSS2, MVP, MYCBP, MYCBP2, MYEF2, MYG1, MYH11, MYL1, MYL12B, MYL6B, MYL9, MYO15A, MYO1E, MYO6, MYO7A, MYOF, NAA10, NAA15, NAA20, NAA40, NACA, NALCN, NAP1L1, NAPEPLD, NARS1, NAV2, NCAM1, NCAPD2, NCAPH, NCKAP1, NCLN, NCOA5, NCOR1, NCSTN, NDRG1, NDUFA12, NDUFA13, NDUFA8, NDUFA9, NDUFAF3, NDUFB5, NDUFB8, NDUFB9, NDUFS1, NDUFS4, NDUFS5, NDUFV1, NEDD8, NEK1, NEK7, NEK8, NEMF, NEO1, NF1, NFAT5, NFIX, NFX1, NIPBL, NIPSNAP1, NISCH, NKX2-4, NME1, NME2, NME8, NNT, NOMO2, NOP10, NOP56, NOS1AP, NOSTRIN, NOTCH2, NPEPPS, NPHP1, NPHP4, NPR1, NR6A1, NRBP2, NRXN1, NSA2, NSD1, NSF, NTMT1, NUB1, NUBP2, NUCB1, NUCLEOLIN, NUDC, NUDCD1, NUDCD3, NUDT18, NUDT9, NUP205, NUP210, NUP50, NVL, ODAD2, ODAD3, ODAD4, ODC1, OFD1, OGDHL, OGT, OLA1, OMA1, ONECUT1, OPLAH, OSBP2, OSBPL2, OSBPL9, OTOF, OTUD7B, OXA1L, OXCT1, P2RX4, P4HB, PA2G4, PABPC4, PACRG, PAFAH1B1, PAK1, PAK3, PAN3, PAPSS2, PARP2, PARP3, PARVB, PBRM1, PBX3, PC, PCCA, PCCB, PCDH1, PCDH11X, PCDH11Y, PCDH9, PCDHB10, PCDHGA10, PCK1, PCK2, PCNA, PCSK1, PCSK2, PDCD11, PDCD4, PDE2A, PDE4D, PDIA3, PDIA5, PDP2, PDS5B, PELI2, PELO, PFDN2, PFDN4, PFDN6, PGBD3, PGD, PGK1, PGLYRP2, PGM1, PGRMC2, PHACTR4, PHB1, PHF7, PHKB, PHKG1, PHTF2, PI16, PI4KA, PIBF1, PICK1, PIGP, PIGT, PIK3C3, PIK3CA, PIM1, PIP4P2, PITPNA, PIWIL1, PKD1L2, PKD2, PKD2L1, PKM, PKN2, PLAC8L1, PLCB4, PLCE1, PLCXD3, PLEKHM3, PLK1, PMM2, PNKP, PNN, PNPLA7, POGK, POLA1, POLG, POLH, POLR2A, POLR2B, POLR2K, POLRMT, POR, PPEF1, PPFIA2, PPFIBP1, PPIB, PPIG, PPM1A, PPP1CA, PPP1R12B, PPP2CA, PPP2R1A, PPP2R2A, PPP3R1, PPP4R3A, PRDX2, PRDX3, PRDX5, PRELID3B, PRKACA, PRKAR1B, PRKAR2A, PRKCA, PRKCE, PRKCI, PRKCSH, PRKDC, PRMT1, PRMT8, PRP4K, PRPF19, PRPF38A, PRPF38B, PRPF6, PRPF8, PRPS1, PRSS12, PRXL2B, PRXL2C, PSD3, PSENEN, PSMA4, PSMB1, PSMB4, PSMB7, PSMC4, PSMC5, PSMD1, PSMD12, PSMD13, PSMD14, PSMD3, PSMD4, PSMD8, PTBP1, PTK7, PTPN23, PTPN4, PTPRN2, PTRH2, PURA, PWP2, PYGM, QDPR, QPRT, RAB11A, RAB11FIP3, RAB1A, RAB28, RAB2A, RAB39B, RAB3C, RAB4A, RAB5A, RAB6A, RAB7A, RAB8A, RAB8B, RABGAP1L, RAC1, RAC2, RACK1, RAD23A, RAD50, RAD54L2, RAF1, RALA, RALGAPA1, RAN, RANBP10, RAP1B, RAPGEF4, RARS1, RASGRF1, RASGRP3, RASSF1, RASSF8, RBBP5, RBBP6, RBBP7, RBCK1, RBM10, RBM18, RBM22, RBM25, RBM39, RBM4, RBM8A, RBPMS, RBSN, RBX1, RCBTB2, RCC1, RCN1, RCN2, RECQL, RECQL5, RERE, REV1, RFC5, RGS3, RGS5, RHOA, RIBC2, RIC1, RIGI, RIIAD1, RILPL1, RIMS2, RIPOR2, RMDN1, RMND1, RNASEH1, RNF123, RNF2, RNF217, RNF31, RNF40, RP2, RPGRIP1L, RPL11, RPL12, RPL13, RPL13A, RPL17, RPL18, RPL18A, RPL19, RPL21, RPL22, RPL23, RPL23A, RPL24, RPL26, RPL27, RPL27A, RPL28, RPL29, RPL3, RPL30, RPL31, RPL32, RPL35A, RPL36, RPL36A, RPL37A, RPL38, RPL39, RPL5, RPL6, RPL7, RPL7A, RPL8, RPL9, RPLP0, RPLP1, RPLP2, RPN1, RPN2, RPS10, RPS11, RPS12, RPS13, RPS14, RPS15, RPS15A, RPS16, RPS17, RPS19, RPS2, RPS20, RPS21, RPS23, RPS25, RPS28, RPS3, RPS3A, RPS4Y1, RPS5, RPS6KB2, RPS7, RPS8, RPS9, RPSA, RRM1, RRS1, RSBN1L, RSPH1, RSPH14, RSPH3, RSPH4A, RSPH6A, RSPH9, RSRC2, RTF1, RTN1, RUNDC1, RUSF1, RUVBL1, RUVBL2, RYK, RYR2, SANBR, SAP18, SAR1A, SARAF, SARNP, SART1, SART3, SAXO1, SAXO2, SBF2, SCAI, SCAMP1, SCAP, SCAPER, SCGN, SCLT1, SCO1, SCYL2, SDAD1, SDCBP, SDF4, SDHA, SDHB, SDHC, SDHD, SDSL, SEC11C, SEC13, SEC24C, SEC31A, SEC61B, SEC61G, SEL1L, SEL1L3, SELENOF, SELENOO, SELENOT, SELENOW, SEPHS1, SEPTIN11, SEPTIN4, SEPTIN7, SERP2, SET, SETD2, SETMAR, SF1, SF3A1, SF3A2, SF3A3, SF3B1, SF3B2, SF3B3, SF3B5, SF3B6, SFSWAP, SGSM1, SGSM3, SGTB, SH3GLB1, SHANK3, SIDT1, SIM1, SIN3A, SKI, SKP1, SLC12A5, SLC12A9, SLC15A2, SLC16A12, SLC18A3, SLC20A1, SLC25A12, SLC25A30, SLC2A3, SLC30A2, SLC30A9, SLC35E1, SLC38A11, SLC39A7, SLC40A1, SLC46A3, SLC4A10, SLC4A11, SLC5A7, SLC60A1, SLC6A5, SLC9B2, SLMAP, SLU7, SMAD3, SMARCA1, SMARCA4, SMARCA5, SMARCB1, SMARCC2, SMARCD1, SMC1A, SMC3, SMC4, SMDT1, SMG6, SMYD1, SNAP25, SND1, SNRNP200, SNRNP70, SNRPB, SNRPC, SNRPD2, SNRPD3, SNRPF, SNTB1, SNW1, SNX2, SNX27, SNX32, SOAT1, SOD2, SORT1, SOX2, SPAG1, SPAG17, SPAG6, SPAG8, SPAST, SPATA4, SPATA6, SPCS1, SPCS2, SPCS3, SPDEF, SPEF2, SPEN, SPG7, SPON1, SPRED2, SPTAN1, SPTBN1, SPTLC1, SRCAP, SRGAP1, SRGAP3, SRP68, SRP72, SRPK3, SRPRA, SRPRB, SRRT, SRSF1, SRSF10, SRSF4, SRSF6, SSNA1, SSR1, SSR2, SSR3, SSRP1, ST13, STIL, STIM1, STIP1, STK10, STK24, STK3, STK36, STK38L, STK4, STOM, STOML3, STRIP1, STRN, STT3A, STUM, STX5, STXBP1, STXBP2, STXBP5, SUCLA2, SUGP1, SUGT1, SUPT16H, SUPT5H, SUPT6H, SUZ12, SYAP1, SYDE2, SYK, SYMPK, SYN2, SYNGR2, SYNJ1, SYP, SYT1, SYT11, SYT14, TAF1, TAGLN3, TAOK1, TAOK2, TARDBP, TBC1D13, TBC1D19, TBC1D30, TBC1D31, TBCA, TBX2, TCHP, TCP1, TCP11L1, TDG, TDRKH, TECR, TEKT1, TEKT2, TEKT3, TEKT4, TENM2, TENT4A, TENT5C, TENT5D, TEP1, TEX2, TEX9, TH, THOC1, THOC2, TIA1, TIGD1, TIGD6, TIMCC, TKT, TLE3, TLE4, TLN1, TM2D1, TM9SF4, TMBIM1, TMED10, TMED4, TMED7, TMEM107, TMEM129, TMEM138, TMEM14C, TMEM184C, TMEM216, TMEM222, TMEM258, TMEM50B, TMPRSS2, TMPRSS9, TNFAIP8, TNIK, TOB2, TOGARAM1, TOMM20, TOMM40, TOMM70, TOP1, TOP2A, TP63, TPD52L2, TPGS1, TPGS2, TPI1, TPM1, TPM3, TPR, TPRG1, TPT1, TRA2A, TRA2B, TRAF2, TRAF3, TRAF4, TRAF5, TRAF6, TRAM1, TRAP1, TRAPPC11, TRHDE, TRIO, TRIP11, TRIP12, TRMT1L, TRPA1, TRPC6, TRPM2, TRPM3, TRPT1, TSFM, TSGA10, TSNAXIP1, TSPAN11, TSPAN17, TSPAN9, TSPOAP1, TSTD1, TTBK1, TTC21B, TTC29, TTC38, TTC6, TTLL7, TTLL8, TTN, TUBA1A, TUBA1C, TUBB4B, TUBE1, TUFM, TUSC3, TUT7, TWF1, TXLNA, TXN, TXNDC9, TXNRD1, TXNRD2, U2AF1, U2AF2, U2SURP, UBA1, UBA52, UBAC1, UBB, UBE2B, UBE2D2, UBE2G1, UBE2G2, UBE2I, UBE2L3, UBE2M, UBE2N, UBE2V1, UBE2Z, UBL3, UBL5, UBR3, UBR4, UBR5, UBXN4, UCHL3, UCHL5, UFC1, ULK2, ULK4, UNC13B, UNC50, UNC5B, UNC80, UNG, UPF3B, UQCC1, UQCRC1, UQCRFS1, UQCRQ, USP14, USP2, USP5, USP6NL, USP7, UTP14A, VAPA, VBP1, VCP, VDAC1, VDAC2, VMP1, VPS13C, VPS28, VPS29, VPS35, VPS45, VPS4A, VTA1, VWA3A, VWA3B, VWA5A, WAPL, WASL, WBP2, WDFY3, WDR46, WDR49, WDR70, WDR81, WDR83OS, WDR86, WNK1, WWOX, XBP1, XIRP2, XPA, XRCC5, XRN1, XRN2, XRRA1, XYLB, YBX2, YBX3, YIF1B, YIPF3, YME1L1, YPEL5, YTHDC1, YTHDF2, YWHAE, YWHAZ, ZBED5, ZBED8, ZC2HC1A, ZC3H12C, ZDHHC2, ZDHHC3, ZFAND5, ZFR, ZFYVE26, ZGPAT, ZMPSTE24, ZMYM2, ZMYND11, ZNF207, ZNF226, ZNF287, ZNF333, ZNF346, ZNF878, ZNFX1, ZNRD2, ZRANB1, ZRANB2, ZRSR2, ZW10
